Paper: PMC7468908
Source: Rummagene, which extracts columns of genes from supplementary tables. Genes are given as human symbols even where the study used another organism, and not in the table's order.

Column: nutrients-12-02306.nxml--Proteins
Caption: showing low micromolar (Q, Q3G, IR, and I3G) or even nanomolar (Q3′S) IC50 values (**Table 1**)  IC50 values of flavonoids for CYP2C19, CYP3A4, OATPs, BCRP, and MRP2IC50 (μM)CYP2C19CYP3A4OATP1A2OATP1B1OATP1B3OATP2B1BCRPMRP2
Genes (7): SLCO1B1 CYP3A4 SLCO1A2 CYP2C19 ABCG2 SLCO1B3 SLCO2B1
